Paper: PMC10894125
Source: Rummagene, which extracts columns of genes from supplementary tables. Genes are given as human symbols even where the study used another organism, and not in the table's order.

Column: 11033_2024_Article_9311.nxml-Table_1-Gene_Symbol
Genes (17): AVPR1A, BIRC3, C3orf80, COL4A4, DAZL, FYB1, GNRH1, GRIA2, HSPD1, IL7R, KY, MEOX1, POU2AF1, RBP5, STAR, TNFRSF9, USP2

Column: 11033_2024_Article_9311.nxml-Table_2-Gene_Symbol
Genes (11): ARHGEF28, CRISP2, DIAPH1, FGF7, INIP, INSC, LMOD3, PAK2, RAP1A, SNAP25, WNT16
